Gene lists read by software from the paper's tables and supplementary files (Rummagene). Names were converted to human gene symbols, whatever the organism studied; row order is not kept.

Genes (8): ZIC1, PPARA, TF, FOXQ1, TLX2, NF1, ETS1, TP53
Column: fgene-03-00162.nxml--Pattern_3
Caption: 4; Figure 3, patterns 3 and 4 were identified using DiRE (Gotea and Ovcharenko, **2**)  Transcription factors for co-regulated genes from pattern 3 and 4 at 6 and 24 h post APAP treatmentTFFOXP3ZIC2STAT1HMEF2NRSFTBPTEL2MYCSREBP1STAT6

Genes (9): REST, FOXP3, MYC, ZIC2, TF, TBP, STAT6, SREBF1, STAT1
Column: fgene-03-00162.nxml--Unnamed_4

Paper: PMC3432993
